Paper: PMC8114031
Gene lists read by software from the paper's tables and supplementary files (Rummagene). Names were converted to human gene symbols, whatever the organism studied; row order is not kept.

Column: JEV2-10-e12082.nxml--Gene_Name
Caption: by proteomic iTRAQ, unveiling composition changes (Figure 4a, b and Supplementary Tables 1 and **2**)  List of proteins found to be upregulated more than 1.5 times (pink) or downregulated below 0.66 (green) in EVs isolated from conditioned media of CD9 KO cells, related to samples from SK‐MEL‐147 cellsCD9PTX3RACK1RANPSMB1OGNRPSAUXS1PHGDHHIST1H1EC3ASNSHBG2HBG1PZPH1‐5HIST1H1CSHMT2UBA1RBBP7HBBVTNPRSS23HBA1RPL10APKMCTSCPGK1ATP5F1BEEF1GFGBDHX15PSMB7CCT2TOR1BGAPDHRPLP2AHCYCCT5COMPPYGLACOT7XPNPEP1CCT4PXDNLUMEEF2RPL28LCATNAA15CFBRPS3RPL18ACCT8ALDH1A3RGNF13A1SERPINF1TUBB3AARS1KARS1CD63GJA1RAC1GJC1TNCMFGE8KRT2LASP1DNAJA1SDC1LRRC15WWP2LDLRGRB2LTFPRNPPROCRSDC4PTPN23HEG1PACSIN3GPRC5AITCHNRP2PCDHGC3CD81PACSIN2IGF2BP2YTHDF1YTHDF3ATXN2LCLTCSF3B3NOTCH2LAYNPCBP1SNX33EDIL3CLTBCLTAPCBP2SH3GL1SRP14PABPC1GCN1CPSF6SRP9
Genes (107): CLTC TUBB3 YTHDF3 RACK1 CTSC KRT2 SF3B3 SHMT2 TNC PCBP1 PSMB1 SH3GL1 GJA1 C3 AARS1 ASNS NRP2 EDIL3 OGN PRNP YTHDF1 CLTB SDC4 RPLP2 PROCR PXDN TOR1B SRP9 PKM EEF2 CCT8 F13A1 DHX15 GCN1 LASP1 RGN LUM EEF1G SRP14 PTPN23 CLTA HBB SDC1 LTF CD9 IGF2BP2 PABPC1 WWP2 HEG1 RBBP7 CCT4 GPRC5A CPSF6 PYGL RPL18A UBA1 HBG2 RPS3 RPL28 PZP CD63 PRSS23 GRB2 GJC1 LCAT PCBP2 CFB ATP5F1B AHCY CCT2 RAC1 GAPDH KARS1 LRRC15 PSMB7 CCT5 PTX3 PGK1 PACSIN2 XPNPEP1 VTN PHGDH FGB ATXN2L UXS1 SNX33 RPL10A ALDH1A3 HBG1 NAA15 SERPINF1 H1-2 CD81 ITCH LAYN RPSA RAN ACOT7 PACSIN3 DNAJA1 H1-4 PCDHGC3 COMP MFGE8 NOTCH2 HBA1 LDLR
